Paper: PMC7340863
Source: Rummagene, which extracts columns of genes from supplementary tables. Genes are given as human symbols even where the study used another organism, and not in the table's order.

Column: bsr-40-bsr20201054.nxml--Gene
Caption: LAG-3, ADORA2A, B7-H3 and PD1 were not affected by chemotherapy history and p53 mutation (**Table 3**)  Relationship between inhibitory immune checkpoint genes and clinicopathological characteristicsADORA2ALAG-3TIM-3PD1CTLA-4IDO1B7-H3TIGITCD80CD86
Genes (7): CD86, ADORA2A, TIGIT, CTLA4, IDO1, CD276, CD80
